Paper: PMC3762742
Gene lists read by software from the paper's tables and supplementary files (Rummagene). Names were converted to human gene symbols, whatever the organism studied; row order is not kept.

Column: pone.0073436.nxml--Gene
Caption: isomerase A (PPIA) [12] using the 2-ΔΔCT method. The primer sequences were given in **Table 1**  Real-time PCR PrimersE2F1PPIAMMP2MMP9vimentinZEB1
Genes (6): VIM, PPIA, MMP9, MMP2, ZEB1, E2F1
